Source: Rummagene, which extracts columns of genes from supplementary tables. Genes are given as human symbols even where the study used another organism, and not in the table's order.

Genes (21): BDNF, BIRC5, CARD8, CAT, COMT, DDC, DRD2, DRD3, GPX1, IL1B, IL6, MAOB, NLRP3, NOS1, NOTCH4, NRG1, SLC18A2, SLC22A1, SLC6A3, SOD2, SV2C
Column: pyaa028_suppl_supplementary_material.docx-0-Gene
Caption: The SNP selection (**supplementary Table 1**)  Click here for additional data file

Paper: PMC7689202
